Paper: PMC8124433
Source: Rummagene, which extracts columns of genes from supplementary tables. Genes are given as human symbols even where the study used another organism, and not in the table's order.

Column: ijms-22-04781.nxml--Symbol
Caption: molecules in the presence of each other. For a full list of molecules see **Table 1**  List of the 35 total molecule mediating METH, HMGB1, and APPAGERAktCAMK4CASP3caspaseCcl2CSF2Cytokine *EPOERKFASHMOX1HSF1ICAM1IFNGIgGIL1IL6IL1AIL1BIL1R1JnkMapkMAPK1MAPK3MAPK8MMP2MMP9PARP1Pro-inflammatory Cytokine *RELATGFB1TLR2TLR4TNFTP53
Genes (26): IFNG TP53 CAMK4 EPO IL1B MMP2 IL1A MAPK8 AGER TLR2 MAPK1 PARP1 MAPK3 HMOX1 TLR4 RELA IL6 TNF ICAM1 IL1R1 FAS HSF1 MMP9 CSF2 TGFB1 CASP3
